Source: Rummagene, which extracts columns of genes from supplementary tables. Genes are given as human symbols even where the study used another organism, and not in the table's order.

Genes (88): KLF17 KIT B2M ERBB2 WNT1 CD24 MYC SNAI1 ACTB MERTK AXL FOXA2 KITLG FLOT2 ETFA TWIST2 ZEB1 ITGB1 BMI1 DLL4 LATS1 JAK2 JAG1 STAT3 CXCL8 HDAC1 LIN28A THY1 MYCN GSK3B NOTCH2 GATA3 PLAUR MS4A1 FZD7 TWIST1 CHEK1 HPRT1 DDR1 TGFBR1 GAPDH ID1 ENG PTPRC MUC1 SIRT1 ITGA6 PROM1 DNMT1 KLF4 NFKB1 NOTCH1 NOS2 CD38 ITGA4 SOX2 ATXN1 PLAT BMP7 FGFR2 ABCG2 DLL1 ALDH1A1 ATM YAP1 DACH1 ZEB2 ALCAM NANOG DKK1 EGF PECAM1 ABCB5 ITGA2 IKBKB WEE1 CD44 LIN28B RPLP0 EPCAM SAV1 SMO MAML1 WWC1 FOXP1 CD34 POU5F1 PTCH1
Column: oncotarget-07-30935-s002.xlsx-Hoja1-Unnamed_3
Caption: of 84 genes linked to CSCs properties according to the manufacturer instructions (Supplemental Information; **Supplementary Table S2**)

Paper: PMC5058729
